Source: Rummagene, which extracts columns of genes from supplementary tables. Genes are given as human symbols even where the study used another organism, and not in the table's order.

Genes (16): ABCG2 ANPEP CD34 CD44 CD59 CDH5 CEACAM5 ITGA1 ITGB1 KDR MME NGFR NT5E PROM1 PTPRC THY1
Column: 13287_2014_418_MOESM2_ESM.docx-0-Unnamed_0
Caption: The flow cytometric analysis of the cell surface immunophenotype (Figure **2**)  Additional file 2: Is Table S1 presenting the surface immunophenotype of ASCs isolated from the samples obtained with different procedures. (DOCX 16 KB)

Paper: PMC4417272
